Paper: PMC3832874
Source: Rummagene, which extracts columns of genes from supplementary tables. Genes are given as human symbols even where the study used another organism, and not in the table's order.

Column: srep03254.nxml--Gene_Name
Caption: color. The direction of the differential expression of those 36 genes also appears in **Table 1**  Top 36 most significantly differentially expressed genesC4A (C4B) LOC100509001ADORA3MS4A7BCL6C1orf162SERPINA5RNASE6CD44MGC24103C3AR1IL10RAADH1BLOC100507531KDM3AVSIG4HLA-DRB1MS4A6AFXYD5ITGAXCLEC7ASAMD11FCGR2AC1QCUKNOWN GENEHLA-DQB1IL13RA1HLA-DPB1HCLS1SYTL4UNKNOWN GENESLC11A1KCNE4HLA-DRB1 HLA-DRB4 HLA-DRB5SIGLEC8BMP2K
Genes (29): MS4A7, C1orf162, HCLS1, CLEC7A, SIGLEC8, IL10RA, VSIG4, MS4A6A, HLA-DPB1, CD44, ADH1B, SAMD11, IL13RA1, SYTL4, SLC11A1, RNASE6, BMP2K, C3AR1, SERPINA5, HLA-DQB1, KCNE4, HLA-DRB1, BCL6, KDM3A, FXYD5, ADORA3, FCGR2A, C1QC, ITGAX
